Paper: PMC11871066
Source: Rummagene, which extracts columns of genes from supplementary tables. Genes are given as human symbols even where the study used another organism, and not in the table's order.

Column: 41467_2025_57196_MOESM1_ESM.pdf-2-a
Genes (39): PTK2, AKT1, AURKA, CSNK1D, ACVR1B, FGFR3, CDK7, FGFR2, CDK2, DYRK1B, COQ8A, KIT, BRAF, ALK, IKBKB, GSK3B, CSF1R, EPHA2, CDK9, IGF1R, AKT2, BMPR2, ERBB4, CHEK1, MAPK9, CHUK, EGFR, ERBB2, CDK3, DCLK1, FLT3, MAPK3, BTK, INSR, CSNK1G2, AURKB, MAPK10, MAPK8, AXL

Column: 41467_2025_57196_MOESM1_ESM.pdf-2-Unnamed_2
Genes (29): TEK, PDGFRA, ULK2, PIK3CA, PAK2, TGFBR1, SRC, PLK3, PAK1, PIM1, SRPK3, CDK16, PRKCE, MET, PAK4, RET, PLK1, NTRK1, MARK3, PLK4, STK32C, PDGFRB, RAF1, PIK3CG, PIK3C2B, MAP2K2, KDR, MAP2K1, MAPKAPK2
